Paper: PMC11380595
Gene lists read by software from the paper's tables and supplementary files (Rummagene). Names were converted to human gene symbols, whatever the organism studied; row order is not kept.

Column: v1.xml-TABLE_IV-Gene
Genes (26): GSDMB, C5, IL33R, SERPINB2, CXCL1, TLR5, CSF3, CLCA1, IL6ST, NOS2, CCL20, IL18R1, CXCL6, CHI3L1, POSTN, IL6R, CXCL2, MUC5AC, IL6, IKZF2, GATA2, IL13, MUC5B, IL1R1, C3, IL12A
